Paper: PMC12021087
Gene lists read by software from the paper's tables and supplementary files (Rummagene). Names were converted to human gene symbols, whatever the organism studied; row order is not kept.

Column: ADVS-12-2410937-s001.docx-1-gene
Genes (25): ATG7, BRIP1, DDX42, ERCC6, ERCC8, FAAP100, FAAP24, FANCA, FANCF, FANCG, FANCM, GTPBP6, MAD2L2, MCM9, POLH, RAD18, RAD51D, REV3L, RFWD3, SLC25A37, SLX4, USP7, UVSSA, XPA, XRCC2
